Source: Rummagene, which extracts columns of genes from supplementary tables. Genes are given as human symbols even where the study used another organism, and not in the table's order.

Genes (5): BRCA2, RAD51D, RAD51C, BRCA1, ATM
Column: v1.xml-Table_1-Germline_MPT

Paper: PMC12012890
